Paper: PMC12649082
Gene lists read by software from the paper's tables and supplementary files (Rummagene). Names were converted to human gene symbols, whatever the organism studied; row order is not kept.

Column: 10194_2025_Article_2213.nxml-Table_2-mRNA_processing
Genes (9): DDX23, DHX30, REXO1, SNRPD3, FXR2, DDX6, NARS1, TARS3, CELF2

Column: 10194_2025_Article_2213.nxml-Table_2-Translation
Genes (8): RPL23, HNRNPA1, SSB, RBM7, TNRC6B, HTATSF1, ATXN2, RBM26

Column: 10194_2025_Article_2213.nxml-Table_2-Cytoskeleton
Genes (10): RPL31, COPS6, FKBP2, EEF1D, RPS14, RPS26, ABCF2, ADARB1, EIF2S1, THOC1

Column: 10194_2025_Article_2213.nxml-Table_2-Unnamed_4
Genes (6): DBN1, ARPC3, SEPTIN8, SPTA1, MYL6, ACTL6B

Column: 10194_2025_Article_2213.nxml-Table_2-Unnamed_5
Genes (7): PFN1, KIF2A, DYNC1I2, MYO1B, DYNC1LI1, CKAP5, TUBGCP2

Column: 10194_2025_Article_2213.nxml-Table_4-Transcription
Genes (7): GTF2F2, SALL2, SSBP3, EEF1D, SUB1, SRSF5, COMMD10

Column: 10194_2025_Article_2213.nxml-Table_4-Stress_response
Genes (10): BRK1, PAK1, DCTN1, SPTAN1, WASL, DCTN2, WIPF3, LIN7C, BAIAP2, DCTN3

Column: 10194_2025_Article_2213.nxml-Table_4-Ubiquitination
Genes (9): GMFB, PACSIN1, RCC2, ARPC3, NHERF1, SEPTIN3, PAFAH1B1, ADD3, DYNLL1

Column: 10194_2025_Article_2213.nxml-Table_4-Unnamed_6
Genes (5): VSNL1, BOLA1, DNAJA1, PARK7, CLU

Column: 10194_2025_Article_2213.nxml-Table_4-Unnamed_7
Genes (7): COMMD1, COPS8, COMMD9, SKP1, COMMD2, SGTA, RNF181
